Paper: PMC7641822 (part 1 of 2)
Gene lists read by software from the paper's tables and supplementary files (Rummagene). Names were converted to human gene symbols, whatever the organism studied; row order is not kept.

Column: 12964_2020_669_MOESM4_ESM.csv--Ensembl_gene_id
Caption: analysed using the R-based integrated web application Differential Expression and Pathway version 0.90 (iDEP) [**3**]  Additional file 3. Supplementary Data 3. Log transformed intensity list with missing values filled in by imputation
Genes (593): GNB1, RPL7, VCAN, UFM1, EIF3A, PGD, EIF5A, F10, AEBP1, ARPC5, SLC1A5, COPA, KLHL41, PSMD4, MYH9, COL1A1, IGFBP3, GPI, LTBP2, MYBPC1, TUBA1A, RPL14, RPS16, ATP1B1, TIMP2, ACTN4, COTL1, RPL27, PALLD, TOP1, DCTN2, ATP6V1E1, LARS1, ASNS, RPL4, TKT, KIF5B, TAGLN, PDIA3, H2AC6, EIF3G, RPL18A, RPS13, CEMIP, RPS3, BGN, NQO1, TRIM72, PSMA5, A2M, CASQ2, PSMD13, RPL35, PLOD2, UNC45B, FARSA, CPNE3, KPNA2, STMN1, IGFBP7, RALY, DSTN, ABCF1, NES, RPL10, TGFBI, RAD23B, YBX3, MYH3, PGK1, ST13, RARS1, COL6A1, RTN4, RPS14, RPL18, HNRNPU, CLTB, GSPT1, PARP1, LAMB1, LGALS1, ANP32B, U2AF2, RPL27A, EIF2S2, H2BC13, RPL3, SPTBN1, UBA2, ANXA6, KRT6B, HNRNPA2B1, MYL11, PPIB, RPL10A, TSLIG3A, SNTB1, MYBPH, GAPDH, EIF3I, RPS19, BAG2, ANXA11, CCDC80, TNNI1, POSTN, PSMA7, PRDX1, P4HB, ESD, SPARC, KRT10, MTHFD1, ANTXR2, PXDN, STIP1, H1-5, RPS11, COL3A1, AGRN, ALDOA, RPL7A, PCBP2, PSMD11, RPS27, ANXA5, SNRPD2, SND1, MARCKS, KPNB1, B2M, MIF, PSMD12, SERPINH1, ACTR1A, ITGA3, PSMC5, RUVBL2, CKB, BSG, RPL17, RPS2, SFRP4, CTNNB1, SLC12A2, VCL, YWHAZ, EEF1B2, CTSD, AKAP12, EIF2A, LMNA, PFKP, VPS28, COPB1, AHNAK, EDIL3, AK1, UGP2, IQGAP1, SSB, DNAJA2, HSPE1, PHGDH, COPS3, MYOF, RPS21, SRSF11, DNAJB4, CSDE1, CTSA, GSN, FUS, RPL24, SBDS, ACAN, RAB7A, HSPD1, RECK, PSMC1, TUBB6, DERA, ILF3, TTN, PPP2R1A, PHB1, CCT4, SNU13, NUTF2, SPATS2L, EEF1D, ESYT2, HNRNPC, PLEC, CAPZB, STX4, PTGFRN, ALPL, HP1BP3, CDC42, TUFM, RAN, HSPA8, RPS9, KRT1, SRP72, S100A13, AKR1B1, PSMC6, H1-3, YWHAB, EEF1E1, IARS1, THBS2, NOP10, HSPB1, CD44, EZR, S100A11, EIF2S3, WDR1, H2AZ1, CTNND1, PSMD10, HADHB, RAB1B, RPL36A, AP2M1, KRT5, PSMA2, LDHA, AIMP1, HAPLN1, HTRA1, MYCBP, COL4A2, LOXL2, MSN, KLC1, SKP1, YARS1, ATP1A1, MYH8, ACTA1, ACTB, RPS6, HNRNPAB, HNRNPL, H2BC12, H3C15, TPM2, PCMT1, GNG12, GSTP1, DES, CAPZA1, AHSG, CALR, SRSF4, H3-3A, MYL6, MYPN, ITIH2, NSF, RPS10, RPS26, RPL30, HNRNPA1, BIN1, ELN, GYS1, EEF1A1, EEF1G, RPL15, RRBP1, DARS1, RPS25, TUBB4B, NAP1L1, HINT1, BASP1, CD81, FLNC, RSU1, GNAS, CALU, ENO1, PSMD8, CACNA2D1, RPL13, NME2, RPS23, NAPA, RPL6, AP2A1, PDIA4, CFL2, TXNDC17, GART, RPS27A, ATP6V1B2, RPS3A, LAMA4, MACF1, TUBA4A, CALD1, FAM120A, PRDX6, VIM, RACK1, HSPA5, ITGAV, RPS7, ALDH1A1, PAFAH1B1, MAP4, RPL12, FTL, RALA, MVP, IFI16, COL6A2, ACTR3, YWHAQ, CLTC, PLS3, PCOLCE, STRAP, COMP, HNRNPR, RPL11, ARPC1A, PFN1, CAMK2D, CAVIN2, ANPEP, PRKAR1A, RPL23, COL6A3, THBS1, NEB, RPL9, UBA1, SH3GLB1, TIMP3, RPS24, TUBB2A, RPS15A, NACA, RPS20, RPL8, DDX39B, TOM1, PRSS23, MDH1, TCP1, RPL38, TMED10, HSP90AB1, CHMP2A, CTTN, NMT1, ARPC1B, HNRNPK, CFL1, MFGE8, ACTC1, DPYSL3, ATP6V1A, DYNC1I2, RPL37A, AP2B1, EPRS1, C3, EEF2, RPL22, ABI3BP, TRIM28, SHMT2, UGDH, KRT2, PSMA1, MYO1C, PSMC2, PSMC4, PABPC4, SNAPIN, GARS1, PSMD1, RPL21, RHOA, PPIA, CLIC4, GBE1, CRYAB, HNRNPA3, LGALS3BP, RPS5, ALCAM, RPLP0, QARS1, RPS17, RPL34, HNRNPH1, KRT9, PLXNA1, FLNA, KANK1, CAP1, PFN2, PSMA3, EPB41L2, CAVIN1, RPSA, RPS27L, ANXA2, GLIPR2, STOM, RUVBL1, ITIH3, CHMP1A, HSP90AA1, ATIC, SEC31A, SLC25A5, CTNNA1, SRP14, YBX1, RPL35A, NONO, CCN1, KRT16, PSMB7, QDPR, NCAM1, PSMD7, RSL1D1, VCP, ERP29, KRT6A, ACLY, RPS8, EIF3E, H2AC20, HNRNPM, H3C1, FLOT2, RAB14, HSPA1A, RPLP1, PARK7, CCT6A, SYNE1, LAMTOR2, HNRNPD, FXR1, SLC25A6, ARHGEF7, PA2G4, ACSL1, HNRNPH2, DCN, TAGLN2, ITGB1, H4C1, PSMA6, FTH1, AFP, TNNT2, COL12A1, YWHAH, CHMP1B, GYG1, PKM, RPL19, DBI, PSMD3, CTSB, LUM, NUCLEOLIN, SYNCRIP, GDI2, RPL29, XRCC6, TLN1, GC, RTCB, TNXB, DDX17, HNRNPUL2, YWHAG, FABP3, SRSF3, MYL6B, ACTN1, SGCD, STX7, AIMP2, PSMB5, NID2, HBA1, NID1, PSMC3, HSPG2, HSP90B1, SNX2, CKM, CORO1C, DCLK1, NPC2, LDHB, YWHAE, MACROH2A1, ECHS1, ANXA4, MYO1B, FBL, MAP1A, DPYSL2, GPX1, RPL26, ATP2B1, ADH5, PAFAH1B2, MMP2, RAB5C, RPS4X, SCAMP3, DCD, DYNC1H1, EHD1, TNNT1, CCT5, MAP7D1, ANXA1, RPL28, DHX9, PDCD6IP, ITGA6, RPL5, EIF3D, FKBP4, RAP1B, LIMA1, CCT8, RPS15, CLTA, COL1A2, TPI1, PCYOX1, VAT1, EIF3H, PEBP1, FBLN1, NT5E, SNRPD1, S100A10, CAVIN4, CCT2, SERPINA7, MFAP4, RPL13A, APEX1, MME, IMPDH2, SDCBP, CCT7, MTPN, SERPINF1, NAA50, TXNL1, RPLP2, ALDH9A1, CCT3, SERPINE2, AARS1, ATP2B4, GREM1, S100A16, GPC1, SNX3, ALB, EIF4A1, RPL31, NEXN, PABPC1, LAMC1, SNX6, RPL32, UPF1, XRCC5, NPM1

Column: 12964_2020_669_MOESM10_ESM.xlsx-Unique_in_TenX-80_elements_included_exclusively_in_TenX-MyoX_UP
Caption: LC-MS were analysed using the R-based integrated web application Differential Expression and Pathway version 0.**9**  Additional file 9. Supplementary Data 9. Venn diagram outputs
Genes (79): NID1, COL6A1, VCAN, EDIL3, FLNA, KRT6A, AEBP1, COL6A2, TNXB, EPB41L2, CCN1, TMED10, LAMA4, PSMA1, AHSG, DPYSL3, ALB, KRT2, THBS2, IGFBP3, MFGE8, COL12A1, GC, TIMP2, GREM1, MFAP4, TAGLN, LOXL2, COL4A2, PLOD2, SPARC, SYNE1, ALPL, PRSS23, TIMP3, SLC1A5, KRT5, LAMC1, LTBP2, CEMIP, RECK, FN1, UGDH, DCN, THBS1, KRT16, AFP, SERPINE2, C3, FBLN1, PSMA6, AGRN, TGFBI, KRT9, ALCAM, HSPG2, COMP, LIMA1, ITIH2, COL1A1, F10, CTSA, PCOLCE, LUM, MMP2, IQGAP1, BGN, COL6A3, KRT10, BASP1, COL3A1, SFRP4, PXDN, LAMB1, NID2, CALD1, COL1A2, HBA1, HAPLN1

Column: 12964_2020_669_MOESM10_ESM.xlsx-Unique_in_TenX-58_elements_included_exclusively_in_TenX-FibX_UP
Caption: LC-MS were analysed using the R-based integrated web application Differential Expression and Pathway version 0.**9**  Additional file 9. Supplementary Data 9. Venn diagram outputs
Genes (58): RPL34, RPS15, PLXNA1, EIF2S3, ARHGEF7, SRSF4, EIF3G, SRSF11, NEXN, DBI, GBE1, ATP6V1E1, RPL32, RPL15, EEF1E1, RPL4, RPL27A, ECHS1, TNNT1, HINT1, RPL7A, MYCBP, ABCF1, MYPN, LGALS1, RPL6, RPL3, YBX3, SCAMP3, GPX1, SNAPIN, CTTN, COPB1, MME, XRCC6, RPL14, SLC12A2, SLC25A6, DNAJA2, RAB14, ASNS, RPL28, RPS2, RPL24, RPL12, FARSA, TXNDC17, ATP6V1B2, TOM1, SNX3, SSB, UBA2, RPL18, RPL8, PFN2, HNRNPA3, SBDS, RPL30

Column: 12964_2020_669_MOESM10_ESM.xlsx-Unique_in_TenX-10_common_elements_in_TenX-MyoX_UP_and_TenX-FibX_UP
Caption: LC-MS were analysed using the R-based integrated web application Differential Expression and Pathway version 0.**9**  Additional file 9. Supplementary Data 9. Venn diagram outputs
Genes (10): GSPT1, STX4, STX7, APEX1, ANTXR2, PAFAH1B2, ATP2B4, TGFB1, PTGFRN, ELN

Column: 12964_2020_669_MOESM10_ESM.xlsx-Unique_in_FibX-74_elements_included_exclusively_in_MyoX-FibX_DOWN
Caption: LC-MS were analysed using the R-based integrated web application Differential Expression and Pathway version 0.**9**  Additional file 9. Supplementary Data 9. Venn diagram outputs
Genes (74): LAMC1, DCN, AFP, DPYSL3, LOXL2, ITIH3, C3, GREM1, THBS1, LAMA4, FN1, COL4A2, GC, ALB, HAPLN1, NID1, PRSS23, HBA1, COMP, ALCAM, COL3A1, RECK, CTSA, VCAN, COL12A1, CALD1, PSMA6, AHSG, LGALS3BP, MFGE8, GPC1, COL1A2, HSPG2, EDIL3, COL1A1, ANP32B, UGDH, ITIH2, LUM, TGFBI, PXDN, CEMIP, SERPINE2, PSMA7, COL6A3, COL6A2, SYNE1, SFRP4, BGN, LAMB1, ACTN1, LTBP2, GNG12, YWHAG, VAT1, FLNA, AEBP1, POSTN, MFAP4, CCN1, PLOD2, IGFBP3, SLC1A5, PHGDH, THBS2, F10, ATP2B4, AGRN, NQO1, TIMP2, KRT10, TAGLN, COL6A1, TGFB1

Column: 12964_2020_669_MOESM10_ESM.xlsx-Unique_in_FibX-12_elements_included_exclusively_in_TenX-FibX_DOWN
Caption: LC-MS were analysed using the R-based integrated web application Differential Expression and Pathway version 0.**9**  Additional file 9. Supplementary Data 9. Venn diagram outputs
Genes (11): PSMD3, ADH5, EZR, ACLY, COPA, PSMA5, EHD1, MYBPH, AP2A1, B2M, RACK1

Column: 12964_2020_669_MOESM10_ESM.xlsx-Unique_in_FibX-9_common_elements_in_MyoX-FibX_DOWN_and_TenX-FibX_DOWN
Caption: LC-MS were analysed using the R-based integrated web application Differential Expression and Pathway version 0.**9**  Additional file 9. Supplementary Data 9. Venn diagram outputs
Genes (9): HADHB, CCDC80, PSMB5, NID2, TNXB, FBLN1, MMP2, NT5E, TIMP3

Column: 12964_2020_669_MOESM6_ESM.csv--Row-names
Caption: sample group. iDEP-generated values for heatmaps can be found in Supplementary Data 4 and **5**  Additional file 5. Supplementary Data 5. Lists of proteins, fold changes and FDR values from DESeq2 analyses of TenX-MyoX, TenX-FibX and MyoX-FibX comparisons
Genes (599): HNRNPK, EIF3E, XRCC5, PCOLCE, HP1BP3, AARS1, PSMD11, NEB, CKM, LDHA, RPS27L, AHNAK, MYO1C, COL1A1, PSMC4, HSPA8, P4HB, CAP1, RPS20, GPX1, SYNE1, CTSA, HSPE1, EEF1D, HNRNPA1, FUS, CTNND1, KRT6A, IGFBP7, VCL, FN1, PSMA3, TXNL1, PLOD2, GSPT1, RPS25, KRT16, RUVBL1, RPL35, ACLY, NACA, LAMTOR2, CHMP1B, THBS1, VCP, PDCD6IP, PABPC1, PEBP1, DERA, PLXNA1, HNRNPAB, ACTC1, ITGB1, ABCF1, QDPR, NAP1L1, EEF1A1, EEF1G, SERPINA7, YWHAG, TNNT1, PXDN, MYH3, DHX9, MDH1, KPNA2, GREM1, CFL1, DNAJA2, CTSD, NID2, SLC12A2, LTBP2, CHMP2A, LGALS3BP, EIF2A, LMNA, ALDH9A1, FTL, CLTB, RPS27A, CHMP1A, RPS11, SPARC, ALB, PABPC4, TNNI1, FBL, ATP6V1B2, CD44, PPIB, RSL1D1, PSMD1, TRIM72, CAVIN2, DDX39B, XRCC6, LIMA1, RPL27A, RPS3A, DDX17, HSP90B1, CALR, GART, YBX1, NAPA, COMP, SRSF11, CRYAB, RPL38, ACSL1, ITIH3, YARS1, PCMT1, RPL12, MYL11, CALD1, CORO1C, RPS4X, EIF3I, SNX3, ARPC5, S100A13, STX7, RSU1, RAB1B, FKBP4, TUBB4B, GLIPR2, FXR1, TUBA1A, PKM, RPS6, ILF3, DCTN2, NQO1, SNU13, RPL15, H2AC20, KPNB1, SBDS, POSTN, MTHFD1, PAFAH1B1, PSMD7, ERP29, IARS1, RPS13, COTL1, UGDH, HSP90AB1, MME, CCT4, EIF3A, KIF5B, KRT5, ADH5, SDCBP, PHGDH, LAMC1, NMT1, NT5E, RPS2, RPSA, HNRNPR, CCN1, AEBP1, TRIM28, ACAN, HNRNPA2B1, PGD, PSMD3, MACROH2A1, LAMA4, GNG12, GNAS, CTSB, RPL23, DCN, RPS9, YWHAE, PSMD13, EIF4A1, SEC31A, B2M, SFRP4, RPLP1, THBS2, FBLN1, PFN1, TIMP3, AIMP2, ATP6V1A, RALA, EPRS1, AK1, IGFBP3, SEPTIN9, ANTXR2, ANXA6, RPL36A, GARS1, HSP90AA1, PSMC2, RTN4, RAD23B, AP2A1, F10, PGK1, RRBP1, KRT9, RPS15A, RPL22, RPL10, HNRNPD, BIN1, MYPN, BGN, UPF1, DYNC1I2, PDIA3, ATIC, TUBB2A, COL12A1, CCT5, RPS21, PLS3, RPLP2, ESD, GPI, PSMA5, ACTR1A, PSMD12, ST13, DCLK1, FLNC, RECK, CTNNA1, YWHAQ, COL6A3, HNRNPL, CFL2, FAM120A, CDC42, FLOT2, MYCBP, RPL34, STRAP, TGFBI, RPL35A, SLC25A5, SRP72, MVP, ARPC1B, TXNDC17, SSB, HSPB1, AP2B1, PSMA7, IFI16, CCT3, RPL10A, AIMP1, TMED10, RALY, TIMP2, YWHAB, HNRNPA3, PRKAR1A, ANXA1, MACF1, HNRNPU, LAMB1, RPL4, NES, TAGLN2, RPL28, CLTA, PSMD8, AKR1B1, PRSS23, LDHB, ALDOA, MAP4, PCBP2, KLHL41, CKB, HSPD1, GSN, NEXN, SLC1A5, HSPA5, RPS24, MFAP4, H4C1, HSPG2, MARCKS, ANXA11, MYH9, SKP1, DARS1, PARP1, RAB7A, ALCAM, CCT8, RPS26, ARPC1A, CTTN, RPS14, CCT2, NCAM1, EZR, MTPN, MSN, MYBPH, CACNA2D1, CALU, PSMA1, CSDE1, ENO1, EIF2S3, ACTA1, SNRPD2, ECHS1, H2AC6, RPL8, CPNE3, EIF3D, IQGAP1, RPL13, SLC25A6, RPL17, AKAP12, RPL24, LARS1, CCT7, EIF2S2, STX4, CCT6A, DES, ESYT2, TNXB, RTCB, RPL9, HNRNPC, SNX6, DCD, RAN, RPLP0, EDIL3, DBI, TOM1, UGP2, GSTP1, SH3GLB1, AHSG, KRT6B, FABP3, DSTN, SRP14, PFKP, ACTN1, PSMC5, SRSF3, CD81, STMN1, SGCD, TCP1, EPB41L2, WDR1, COL4A2, NPC2, COPA, RPL18A, CCDC80, RPS16, RHOA, S100A10, MYH8, NONO, NUCLEOLIN, HNRNPH2, TUBB6, RPL7A, KRT10, ARHGEF7, RPL5, LUM, VAT1, RPL13A, SNAPIN, HADHB, PPIA, ANPEP, RPS17, S100A16, RPL14, ATP2B1, PRDX6, RPL27, PFN2, EIF3G, TUBA4A, HSPA1A, PSMA2, PHB1, KRT1, H2BC12, NID1, APEX1, LOXL2, HBA1, RPS15, EHD1, ABI3BP, PSMA6, ITIH2, SND1, SNRPD1, EIF5A, KANK1, SEPTIN2, H1-3, SEPTIN11, CEMIP, PSMD4, ITGA3, DNAJB4, ITGA6, GPC1, KRT2, CASQ2, SNX2, ALDH1A1, RPL32, H1-5, PPP2R1A, SPTBN1, GYS1, SERPINE2, ACTN4, PA2G4, MAP1A, MMP2, EEF1E1, RPL11, RPS23, ELN, ACTB, NAA50, BSG, EEF1B2, QARS1, H2BC13, ALPL, PALLD, HINT1, TPI1, EEF2, TGFB1, PSMB5, H3C15, ANXA4, TKT, UBA2, SERPINH1, NSF, NUTF2, TLN1, STIP1, ACTR3, CAMK2D, COL1A2, FLNA, COL6A1, RPS10, VIM, RPL19, HNRNPM, PSMC6, UNC45B, PCYOX1, SRSF4, BAG2, NPM1, IMPDH2, CLTC, FARSA, PAFAH1B2, MYL6, RUVBL2, H2AZ1, ANXA5, AP2M1, RPS7, CLIC4, RPL29, RPS19, NOP10, EIF3H, ATP1A1, PDIA4, RPS3, YBX3, MFGE8, GAPDH, DPYSL3, SNTB1, VCAN, NME2, UBA1, COL3A1, RPL37A, A2M, AGRN, TUFM, ASNS, RACK1, RPL18, CAVIN4, RPL21, GYG1, HTRA1, YWHAH, TTN, MYL6B, COL6A2, CAPZB, RPL31, UFM1, SEPTIN7, RPL3, GC, HNRNPH1, AFP, COPS3, YWHAZ, TSLIG3A, SYNCRIP, GBE1, CAPZA1, GNB1, RAP1B, FTH1, ATP2B4, CTNNB1, RPL30, PSMD10, RPS27, VPS28, SERPINF1, SHMT2, H3C1, HNRNPUL2, GDI2, RPS8, LGALS1, RAB14, C3, BASP1, CAVIN1, RARS1, PSMB7, ATP6V1E1, U2AF2, SPATS2L, SCAMP3, RPS5, PSMC1, PLEC, PARK7, S100A11, RPL6, RAB5C, MYBPC1, DPYSL2, PSMC3, TNNT2, PRDX1, COPB1, ITGAV, STOM, MYO1B, ANXA2, TPM2, H3-3A, DYNC1H1, HAPLN1, TOP1, ANP32B, PTGFRN, MIF, MYOF, RPL26, KLC1, TAGLN, MAP7D1, RPL7, ATP1B1

Column: 12964_2020_669_MOESM6_ESM.csv--Symbol
Genes (594): PPP2R1A, NME2, EIF3A, ELN, TUBB6, LOXL2, RAN, TUBA4A, RPL34, RPS3A, KANK1, EEF1B2, VCP, AARS1, PCMT1, KPNA2, RALY, RPL13, HADHB, STRAP, LTBP2, CAVIN1, SYNCRIP, PSMC6, VCL, AEBP1, COL6A3, FARSA, FKBP4, MFGE8, KRT5, HNRNPK, CLTA, H2AC20, GDI2, RPS13, ATP6V1E1, TNNI1, ARPC1A, RPL32, YWHAH, ILF3, SCAMP3, VPS28, EEF2, S100A16, SRP72, THBS1, RPS25, PALLD, ATP6V1A, NID2, PLOD2, SERPINH1, CTSB, RPS23, HINT1, KRT9, SSB, WDR1, RPS24, MYO1B, LUM, CALR, EIF3I, NQO1, NUCLEOLIN, FAM120A, COL12A1, BAG2, NUTF2, SPARC, H2BC12, SERPINF1, MVP, HNRNPA1, KPNB1, BSG, RPS15A, PSMC5, TIMP2, PSMD1, DHX9, ATIC, COL6A1, KRT6B, GPI, HAPLN1, MAP1A, RPL7A, RPS6, COPB1, SNX2, EPRS1, BASP1, ALCAM, KRT6A, KRT1, TCP1, EIF2S2, TUBB, RPL28, PHGDH, RPL12, ACTA1, ATP2B4, EEF1A1, NAA50, RPL35, CTNND1, PCYOX1, DDX39B, LAMA4, H1-5, CCT8, CCT7, CKB, HSP90AA1, RPL26, CLIC4, SPTBN1, CHMP1B, PFN2, KRT2, MME, PFKP, RPS27A, RPL7, TNXB, TKT, RPS17, STMN1, XRCC5, RSU1, CLTC, CCT2, HNRNPH2, ITGA3, RHOA, PSMB5, GART, RPL27A, MYL6, LMNA, COPS3, NONO, NACA, EPB41L2, STX4, FABP3, DSTN, CORO1C, SNX6, C3, RPL38, CSDE1, AP2A1, TXNL1, RPL11, H3C15, RPS27, ABI3BP, PLS3, TRIM72, MAP7D1, CFL1, AHSG, HSPA5, COL1A1, HNRNPA2B1, RPL23, CAPZA1, PDIA4, ANP32B, RPL22, SH3GLB1, UNC45B, ANXA5, PSMD4, PAFAH1B1, EDIL3, MACROH2A1, HSPA1A, DCLK1, H2AC6, ARHGEF7, ACTR1A, RPL15, GNG12, RPS5, RPL8, CCT5, PKM, TTN, FLNC, SBDS, CLTB, GSPT1, COPA, GSTP1, YWHAB, AIMP1, TAGLN, TUBB4B, TXNDC17, EHD1, IFI16, KIF5B, RAB14, FTH1, RPL14, TNNT2, GPC1, MYL11, PSMD7, CLIC1, CEMIP, RPL30, AK1, TMED10, VIM, DES, DYNC1I2, TPI1, ALDH1A1, MFAP4, HNRNPD, U2AF2, RPL3, SDCBP, RSL1D1, COTL1, ANPEP, SHMT2, TIMP3, TLN1, AIMP2, HNRNPU, CALU, DCN, UGP2, KRT16, RPL18A, AP2M1, PTGFRN, IARS1, RPL4, ERP29, ATP6V1B2, PRKAR1A, PSMC2, DERA, SNRPD2, RPL5, NMT1, CCT3, APEX1, PSMD13, PSMC3, PSMA7, PCOLCE, P4HB, GC, PSMA3, EEF1E1, ACLY, RAB7A, RAB5C, DPYSL2, PRSS23, RPS7, PPIB, PFN1, SNU13, ARPC5, UBA1, NEB, CTNNA1, DPYSL3, RPL31, PSMD3, VCAN, MSN, HNRNPA3, CRYAB, CDC42, ALB, ACAN, SPATS2L, MYH9, KRT10, RPSA, SYNE1, MYL6B, YWHAG, CALD1, COL6A2, FLNA, HNRNPUL2, ASNS, YBX3, RPS3, THBS2, RPL10, RPS15, IMPDH2, ANXA11, LAMC1, PSMA1, COL4A2, SRSF3, IGFBP3, CFL2, MMP2, YWHAQ, CHMP2A, GLIPR2, FLOT2, RTN4, H3-3A, RTCB, EIF4A1, LIMA1, NPM1, POSTN, RPL19, EIF5A, PSMA5, AGRN, SNAPIN, LDHA, RRBP1, HNRNPAB, PSMD8, TAGLN2, ITGA6, RPL13A, KLC1, PLXNA1, RPS27L, RALA, DDX17, PSMC1, GPX1, TRIM28, ACTB, TGFBI, NOP10, RPLP1, PDCD6IP, HP1BP3, ALDOA, MIF, ITGAV, ACTN1, CTNNB1, ANXA4, HSP90AB1, CCDC80, PSMD12, RPL17, H2AZ1, AKAP12, NPC2, SLC12A2, LGALS1, PSMB7, ANTXR2, SLC1A5, LARS1, ACTN4, ACTC1, H2BC13, PDIA3, RPL35A, UPF1, FUS, COL3A1, STIP1, STOM, S100A13, CASQ2, EZR, F10, SNRPD1, TOM1, PEBP1, FTL, PSMA6, CCT6A, RPS16, BGN, SRP14, RPS18, ESD, H1-3, UGDH, KLHL41, CCN1, SND1, RPL24, NT5E, RPS2, DCTN2, NID1, HSP90B1, RPL9, MTPN, SLC25A5, HSPB1, A2M, RPS8, PARP1, ENO1, PA2G4, GNAS, MTHFD1, ACSL1, HBA1, ESYT2, ADH5, PSMA2, LGALS3BP, FXR1, YARS1, S100A11, PHB1, RPL18, MARCKS, ITGB1, COMP, ITIH2, EIF3G, DARS1, EIF3D, MYBPC1, IQGAP1, PXDN, EIF3H, HSPA8, MYBPH, UBA2, MYH8, PSMD10, PABPC4, DBI, BIN1, RAB1B, PPIA, ANXA2, MDH1, MYH3, CTTN, SKP1, B2M, RPS21, YWHAE, HNRNPC, CACNA2D1, DNAJB4, RPL37A, TUBB2A, SERPINE2, AFP, RPLP2, HNRNPM, S100A10, RPL36A, SRSF11, MYPN, ALPL, ECHS1, STX7, RPLP0, HNRNPL, NAPA, MACF1, CCT4, LAMB1, ATP1B1, RPS11, ALDH9A1, GNB1, PGD, ARPC1B, NES, EEF1D, DCD, PARK7, CKM, RPS20, DYNC1H1, PABPC1, EIF3E, PSMD11, TPM2, RPS14, RPL21, HSPG2, CAMK2D, NEXN, RPS26, RECK, RUVBL2, PLEC, HTRA1, RPL29, RPS4X, RAD23B, EIF2A, YWHAZ, FBL, RPS9, DNAJA2, QDPR, EIF2S3, AP2B1, HNRNPR, GSN, XRCC6, COL1A2, ABCF1, PCBP2, SEC31A, RPS10, HSPD1, EEF1G, GYS1, CD81, RACK1, TNNT1, TUFM, ST13, SNTB1, SFRP4, YBX1, RPS19, ACTR3, RPL6, RPL27, TUBA1A, PAFAH1B2, ITIH3, CAVIN4, HNRNPH1, SNX3, GAPDH, GYG1, MYOF, CHMP1A, TSLIG3A, UFM1, CTSD, H4C1, AHNAK, CAVIN2, H3C1, MAP4, AKR1B1, SGCD, ANXA1, PRDX6, NAP1L1, ATP2B1, FBLN1, NSF, SRSF4, RARS1, GBE1, MYCBP, MYO1C, PGK1, IGFBP7, GREM1, NCAM1, ATP1A1, RPL10A, CAPZB, CPNE3, CAP1, CTSA, HSPE1, LAMTOR2, ANXA6, RUVBL1, PSMC4, LDHB, PRDX1, CD44, VAT1, TOP1, SERPINA7, SLC25A6, RAP1B
